Source: Rummagene, which extracts columns of genes from supplementary tables. Genes are given as human symbols even where the study used another organism, and not in the table's order.

Genes (7): TARDBP, SOD1, VCP, MATR3, UBQLN2, FUS, ANXA11
Column: cells-10-02247.nxml--Protein
Caption: pathogenesis. ALS gene products are considered resident stress granule (SG) components or SG-associated proteins (**Table 1**)  The representative ALS-causative proteinsTDP-43FUSC9ORF72SOD1UBQLN2ANXA11VCPMATR3

Paper: PMC8468025
